Paper: PMC12499783
Source: Rummagene, which extracts columns of genes from supplementary tables. Genes are given as human symbols even where the study used another organism, and not in the table's order.

Column: curr-urol-19-363.nxml-Table_1-Target
Genes (15): CA9, CD276, CD70, ERBB2, FOLH1, GPC3, HLA-G, IL15, KDR, KLK2, L1CAM, PSCA, ROR2, STEAP1, STEAP2

Column: curr-urol-19-363.nxml-Table_2-Targets
Genes (12): CA9, CD276, CD70, EGFR, ERBB2, FOLH1, IL15, KDR, MET, MUC1, PSCA, STEAP1
